Gene lists read by software from the paper's tables and supplementary files (Rummagene). Names were converted to human gene symbols, whatever the organism studied; row order is not kept.

Genes (32): ACTB, AXIN2, CCND1, CDH1, CDH2, DAAM1, DAAM2, DSP, ELF5, FN1, FOXC2, FZD7, MMP2, MMP9, MUC1, MYC, NKD1, OCLN, PRICKLE1, PRICKLE2, PRICKLE3, PRICKLE4, RAC1, ROCK2, ROR2, RPL37, RUNX2, SFRP1, SNAI1, SNAI2, SOX10, TCF7L2
Column: 1476-4598-13-174-S1.pdf-22-Unnamed_0
Caption: quantitative polymerase chain reaction (RT-qPCR) was performed using MMLV reverse transcriptase (USB (Affymetrix)) and Oligo-dT**1**  Additional file 1: Table S1Sequences of qPCR primers used in this study  Click here for file

Genes (5): TWIST1, VIM, WNT3A, WNT5A, ZEB2
Column: 1476-4598-13-174-S1.pdf-36-TJP

Paper: PMC4110378
